Paper: PMC6269166
Source: Rummagene, which extracts columns of genes from supplementary tables. Genes are given as human symbols even where the study used another organism, and not in the table's order.

Column: main.nxml--Gene
Caption: low-frequency coding variants in six genes outside the extended MHC locus on chromosome 6 (**Table 1**)  Coding Variants Associated to Multiple Sclerosis RiskGALCTYK2PRF1PRKRANLRP8HDAC7
Genes (6): GALC, HDAC7, NLRP8, PRF1, PRKRA, TYK2
